Paper: PMC9213740
Gene lists read by software from the paper's tables and supplementary files (Rummagene). Names were converted to human gene symbols, whatever the organism studied; row order is not kept.

Column: fgene-13-873230.nxml--Gene_in_region
Caption: genomic coordinates were 3.4 kb downstream of SUV39H1, a histone methyltransferase related to stroke (**Table 3**)  Up and downregulated lncRNAs and proximity to putative stroke genesHTR2APARP2APOC2MTA1ADAMTS2SIRT5ANO1VPS13BHTTSUV39H1
Genes (10): SUV39H1, HTR2A, HTT, SIRT5, ANO1, PARP2, VPS13B, APOC2, MTA1, ADAMTS2
